Paper: PMC11388803
Source: Rummagene, which extracts columns of genes from supplementary tables. Genes are given as human symbols even where the study used another organism, and not in the table's order.

Column: mmc4.docx-1-Gene
Genes (7): HK2, CTCF, SALL3, PFKL, LDHA, GAPDH, SOX2

Column: mmc4.docx-2-Transcription_factor
Genes (8): GABPA, STAG1, SMC3, FOXA2, USF1, RAD21, EED, CTCF
